Paper: PMC13562691
Source: Rummagene, which extracts columns of genes from supplementary tables. Genes are given as human symbols even where the study used another organism, and not in the table's order.

Column: 41598_2026_56978_MOESM7_ESM.xlsx-Sheet1-Unnamed_1
Genes (70): PYCR3, PRODH2, ADSS1, GGT1, AZIN1, DGLUCY, TAT, AMDHD1, OAT, ODC1, GAD1, AADAT, PFAS, LGSN, GLYATL1B, GLS2, ATCAY, MTHFS, CPS1, ADHFE1, NIT2, CLN3, FPGS, ALDH4A1, GLYATL1, UCP2, ARG1, ALDH18A1, NOS2, ASL, GCLC, ARG2, ASS1, FAH, PRODH, NOS3, ASRGL1, PHGDH, GLUD1, RIMKLA, UROC1, AGMAT, GLS, PYCR2, BLOC1S6, NR1H4, SIRT4, ARHGAP11B, ALDH5A1, ATP2B4, MECP2, GLUL, CAD, GAD2, AZIN2, GLUD2, GOT1, GOT2, HAL, NOXRED1, SLC7A11, NOS1, DDAH1, PYCR1, NAGS, FTCD, RIMKLB, DAO, GCLM, OTC
